Paper: PMC12783239
Gene lists read by software from the paper's tables and supplementary files (Rummagene). Names were converted to human gene symbols, whatever the organism studied; row order is not kept.

Column: 13402_2025_1149_MOESM7_ESM.xlsx-Sheet1-Gene_Symbol
Genes (19): AHNAK ANXA2 DSG1 DSP FLG2 FLNA FLNB FLNC FTH1 FTL HRNR IGF2R LRP1 MYH9 MYOF PLEC RRBP1 TLN1 VCP

Column: 13402_2025_1149_MOESM8_ESM.pdf-2-UB_1
Genes (5): BNIP3 COX4I1 PRKN TAX1BP1 VCP
